Paper: PMC2830825
Gene lists read by software from the paper's tables and supplementary files (Rummagene). Names were converted to human gene symbols, whatever the organism studied; row order is not kept.

Column: ddp564.nxml--Genes
Caption: it a known CNVR. Otherwise, it was classified as a novel CNVR. In total, 19**2**  Potential Korean-specific CNVRs with the allele frequency ≥5%—LRP1BTHRBTHSD7ACALCR, MIR653,MIR489NELL1CA10
Genes (5): CA10 LRP1B NELL1 THRB THSD7A
